Paper: PMC8180616
Gene lists read by software from the paper's tables and supplementary files (Rummagene). Names were converted to human gene symbols, whatever the organism studied; row order is not kept.

Column: main.nxml--Formulation
Caption: and 5.1 kp were recorded in PMZ sublingual tablet formulations F8, F4and F9 respectively, **Table 5**  Properties of PMZ sublingual tablet formulationsMeanF1F2F3F4F5F6F7.F8F9F10F11F12F13*DE: Dissolution efficiency; IDR: Immediate dissolution rate
Genes (9): ATP5PF, F10, F11, F12, F2, F3, F5, F7, F9

Column: main.nxml--Formula
Genes (10): ATP5PF, F10, F11, F12, F2, F3, F5, F7, F8, F9
